Paper: PMC11827843
Gene lists read by software from the paper's tables and supplementary files (Rummagene). Names were converted to human gene symbols, whatever the organism studied; row order is not kept.

Column: jci-135-179393-s164.xlsx-Supp_Table_1-Unnamed_1
Genes (414): CHEK2, RFC4, RPL27, POLR2J, HMGN1, H4C16, JAK1, MRE11, SNRPD1, H2AX, CDKN2A, POLD4, RPL38, PNKP, NF1, NR3C1, EXO1, H4C14, FANCI, FANCE, RPL11, RAD50, ERCC3, CETN2, ATXN3, NSD2, BARD1, RAD51, RPL12, POLR2G, MBD4, RPS27, CHRAC1, NHEJ1, SPOP, USP47, SF3B4, NFKBIA, POLD3, XAB2, HNF1A, SMC1A, TP53, RAD51C, UBE2T, DCLRE1B, FAAP24, FANCF, H4C2, PSMA7, H2BC26, NFKB1, RNF8, H2BC21, XPA, GTF2H2, UBE2N, TNFAIP3, WRN, ZRSR2, RPL3, RPA4, NR3C2, H2BC13, COPS8, POLE, RIF1, LIG1, MTOR, BRCA1, RNF168, RFC2, H2BC17, UBA52, PRMT6, RAD51B, SLX1B, COPS3, TDG, RPL8, BRCA2, STK11, FANCA, FANCC, H4C9, RAD52, BRCC3, CTNNB1, ERCC5, USP1, ATRIP, FAAP100, RPL13, CDK4, H4C4, POLR2A, NOTCH2, H4C5, TENT5C, RPL30, PRPF19, HMGB1, POLQ, CENPS, AQR, THOC3, NEIL2, TSC1, H4C15, ISY1, ERCC1, WT1, TSC2, UIMC1, KAT5, EME1, RPA1, XPC, XRCC6, H2BC15, RPL19, ESR1, RELA, PARP3, CCNO, PSMD12, PPP4C, RPA2, CDH1, BUD31, RPS19, RAD54B, EP300, SIRT6, PCNA, SIRT1, TEX15, PARP2, H2BC14, YARS1, TDP2, RPL35, USP45, NEIL3, RECQL4, H4C12, SLX4, MAP3K1, POLE3, CHEK1, GTF2H3, ERBB2, FANCG, SETD2, EBNA1BP2, RET, H4C8, PARP1, MNAT1, H3-4, RPL18, XRCC1, H4C1, PIAS4, MUS81, EPCAM, ATR, RFC1, UBC, ZNF830, POLE2, VHL, RPL32, ERCC8, RPS15A, RPL7, POLN, USP7, HERC2, PPIE, BUB1B, TCEA1, AR, PIK3CA, H4C6, NF2, SMARCA4, COPS5, PTEN, PRKDC, POLB, SEM1, POLR2E, PSMC5, H4C11, ERBB4, SSBP1, H2BC11, RRM2, PSMA6, SPIDR, TERF2IP, ELP6, FANCB, RPA3, SLC30A9, CDKN1B, ERCC2, RPL23, FAN1, RPS27A, RPL37, BABAM1, MSH6, MAP2K2, MLH3, COPS7A, SLX1A, SMARCB1, DCLRE1C, POLR2C, AKT1, LIG3, APC, COPS6, MMS19, RPL10, ERCC6, PIK3R1, ARID2, BRIP1, RPL31, PARP4, UBE2I, PSMD14, TP53BP1, BLM, MYD88, PMS1, CDKN1A, RFC3, LIG4, DDB2, TOP3B, DDB1, POLK, POLM, NOTCH1, FIGNL1, JAK2, COPS2, PMS2, HUS1B, CDK7, MAP2K1, H4C13, POLE4, FBH1, RTEL1, NEIL1, HRAS, DCLRE1A, COPB1, RPL36, CCNH, RPL26, CUL4A, PGR, RB1, SRC, JUN, PSMD4, RPS10, FAAP20, RPL14, XRCC5, SNW1, UNG, MSH4, POLD2, TRAPPC8, AXIN1, PALB2, MET, SRSF3, UVSSA, H2BC1, APEX2, HELB, HSPA8, RAD54L, POLR2F, MPG, MSH3, RAD51D, EGFR, NRAS, UBB, HUWE1, BABAM2, NBN, GTF2H4, PSMD1, ABL1, EIF1, H2BC5, RBBP8, ALK, FANCD2, ATM, MDM2, THAP1, TOP3A, SUMO2, GTF2H1, PSMB3, ARID1A, CCNA2, FGFR2, RPL13A, H2BC12, ATRX, FGFR3, POLR2H, RPL37A, AXIN2, HMGA2, MLH1, RNF111, FEN1, MDC1, POLD1, DNA2, BRAF, RFC5, ABRAXAS1, PAXIP1, MSH2, SUMO3, RAD23A, SNRPF, PSMB1, FANCL, ESR2, MYC, CUL4B, CDK12, TNFRSF14, NTRK1, XRCC2, AKT2, POLG, FIGNL2, SMUG1, SUMO1, ZBTB32, RPL24, MSH5, XRCC4, RPS4X, POLR2L, RPL35A, RPL10A, MAPK8, KDM1A, EXO5, APEX1, HNRNPC, RPLP0, TDP1, MUTYH, PUF60, PRPF40A, GTF2H2C, FANCM, POLR2D, NCBP1, PARPBP, HMGA1, CENPX, RAD23B, H4C3, ERCC4, CHD1L, GTF2H5, POLL, ERBB3, TREX1, EZH2, GPS1, FIGN, POLR2I, PIK3CG, MAP2K4, RBX1, COPS7B, HUS1, PPP4R2, NOP58, KRAS, XRCC3, H2BC3, POLR2K, PDGFRA, TP73, NTHL1, RAD51AP1, POLR2B, OGG1, GADD45A, RNASEH2A, H2BC9, MAP4K3, COPS4

Column: jci-135-179393-s164.xlsx-Supp_Table_2-Supplemental_Table_2_NormZ_scores_DMSO_vs_T0_of_the_CRISPR_Cas9_screens_performed_in_22Rv1; jci-135-179393-s164.xlsx-Supp_Table_3-Supplemental_Table_3_NormZ_scores_OLA_vs_DMSO_of_the_CRISPR_Cas9_screens_performed_in_22Rv1; jci-135-179393-s164.xlsx-Supp_Table_4-Supplemental_Table_4_NormZ_scores_TALA_vs_DMSO_of_the_CRISPR_Cas9_screens_performed_in_22Rv1; jci-135-179393-s164.xlsx-Supp_Table_5-Supplemental_Table_5_NormZ_scores_DMSO_vs_T0_of_the_CRISPR_Cas9_screens_performed_in_DU145; jci-135-179393-s164.xlsx-Supp_Table_6-Supplemental_Table_6_NormZ_scores_OLA_vs_DMSO_of_the_CRISPR_Cas9_screens_performed_in_DU145; and 1 more
Genes (351): UVSSA, SPOP, MRE11, TEX15, H4C16, MSH2, BRCA2, POLE, XRCC5, H4C12, HUS1, BARD1, PMS1, RET, ERCC6, FAAP100, ALK, ERCC2, RTEL1, CDK12, H2BC1, H4C1, WT1, CETN2, APC, NFKB1, RAD54B, LIG3, PPP4R2, MLH3, XRCC2, CDKN1A, BABAM2, PTEN, NSD2, MYC, H4C13, EME1, COPS6, CENPS, NTRK1, CHEK1, GADD45A, CUL4A, H2BC11, CENPX, NF2, JAK2, SLX1B, RBX1, DDB2, TDP1, ERCC5, KDM1A, FANCD2, UNG, JUN, TOP3A, COPS3, HNF1A, FANCM, APEX2, POLR2A, USP1, H2AX, CDKN2A, FANCC, LIG4, DDB1, CHRAC1, NBN, H2BC17, MAP2K4, MLH1, FIGNL1, KRAS, GTF2H3, H2BC3, GTF2H4, POLR2I, RPA2, POLD2, POLR2F, RAD54L, COPS5, FANCE, RAD50, TCEA1, RAD23B, TNFRSF14, SMUG1, TOP3B, MAPK8, MSH4, HMGA1, H4C4, HERC2, POLR2K, HRAS, ERBB3, ERCC1, CCNO, HMGA2, RELA, ARID1A, MYD88, POLM, RIF1, BRCA1, MAP2K1, USP7, POLK, POLB, WRN, MNAT1, SRC, POLQ, XRCC1, FAN1, H2BC26, RBBP8, POLR2L, MPG, PARP4, TREX1, TSC2, SUMO2, RPA1, EPCAM, ATM, RPA4, HELB, RAD51C, MUS81, COPS7A, GTF2H2, FANCI, RPS27A, UBC, MDM2, PALB2, FANCL, PARP1, NR3C2, XRCC3, KAT5, NFKBIA, OGG1, NEIL3, H3-4, COPS7B, PMS2, ZBTB32, XAB2, POLL, CDKN1B, FGFR2, COPS4, FEN1, FAAP20, ATRX, POLR2E, AKT2, POLR2J, PIK3CA, RAD51B, DNA2, ERCC8, EXO5, NEIL1, NTHL1, FIGN, PCNA, NR3C1, SIRT6, RPA3, VHL, TERF2IP, H4C6, FANCG, RB1, H4C15, RAD51, TENT5C, NRAS, MDC1, TP73, ISY1, PIAS4, AXIN1, RAD51D, NOTCH2, POLR2B, POLE4, POLD4, PRMT6, PGR, MUTYH, SUMO1, XRCC4, POLR2H, RNF8, EXO1, SPIDR, BRIP1, GTF2H5, GTF2H1, XRCC6, PPP4C, HUS1B, DCLRE1C, RAD23A, PARP2, H4C2, SMARCB1, GTF2H2C, RNF111, RFC4, H4C3, HUWE1, MMS19, SMARCA4, SEM1, TSC1, PIK3CG, POLE2, POLR2D, STK11, MSH6, TP53, ABRAXAS1, SUMO3, RFC2, FIGNL2, CUL4B, USP45, TP53BP1, COPS2, AXIN2, ERCC4, BRCC3, APEX1, DCLRE1B, CTNNB1, XPA, H4C11, POLD3, RAD52, MAP4K3, NOTCH1, RFC3, MAP3K1, PAXIP1, MAP2K2, ATR, POLR2G, H2BC15, PDGFRA, HMGN1, SLC30A9, GPS1, H2BC9, PRPF19, RFC1, LIG1, TNFAIP3, ZRSR2, UBA52, JAK1, XPC, H4C9, ESR1, FAAP24, FANCF, RNF168, BUB1B, EGFR, AQR, POLE3, MSH5, SETD2, RNASEH2A, PARPBP, H2BC5, RECQL4, POLG, BABAM1, PIK3R1, POLR2C, CDK7, FANCA, RAD51AP1, NEIL2, H4C8, AKT1, CHD1L, UBE2I, H2BC21, ERCC3, TDG, ZNF830, ATXN3, H2BC12, MSH3, PNKP, TDP2, CHEK2, UBE2T, POLD1, DCLRE1A, FANCB, NHEJ1, CDH1, ESR2, BRAF, UIMC1, MET, COPS8, MBD4, ERBB4, PPIE, H2BC13, USP47, SIRT1, MTOR, EP300, ATRIP, ERBB2, ABL1, HMGB1, BLM, CCNH, PRKDC, FBH1, H2BC14, NF1, SSBP1, POLN, FGFR3, RFC5, SLX1A, PARP3, UBE2N, SLX4, UBB, AR, EZH2, CDK4, H4C14, ARID2, H4C5
